Paper: PMC8371540
Source: Rummagene, which extracts columns of genes from supplementary tables. Genes are given as human symbols even where the study used another organism, and not in the table's order.

Column: 58_154.nxml--Unnamed_0
Genes (5): HSPA1A, IL6, TLR4, TLR5, IL4
